Paper: PMC5343428
Source: Rummagene, which extracts columns of genes from supplementary tables. Genes are given as human symbols even where the study used another organism, and not in the table's order.

Column: srep43951.nxml--Gene
Caption: also performed qPCR analyses to identify changes in mRNA expression from corresponding cardiac tissues (**Table 2**)  mRNA expressions in heart lysates after 28 weeks of treatmentADRB1ADRB2ADRB3MYH6MYH7ANPBNP
Genes (7): MYH6, ADRB3, ADRB2, NPPB, ADRB1, MYH7, NPPA
